Paper: PMC3014927
Source: Rummagene, which extracts columns of genes from supplementary tables. Genes are given as human symbols even where the study used another organism, and not in the table's order.

Column: 1471-2199-11-100.nxml--Abbreviation
Caption: = PDGFRA Exon 18 mutated were used to analyze the gene expression of KIT, FLT**3**  Expression analysis of target genesKITCSF1RFLT3PDGFRBAXLMET
Genes (14): GUSB, PGK1, UBC, PPIA, YWHAZ, HPRT1, POLR2A, ACTB, TBP, B2M, TFRC, GAPDH, HMBS, IPO8

Column: 1471-2199-11-100.nxml--Gene_symbol
Caption: = PDGFRA Exon 18 mutated were used to analyze the gene expression of KIT, FLT**3**  Expression analysis of target genesKITCSF1RFLT3PDGFRBAXLMET
Genes (5): FLT3, MET, KIT, AXL, CSF1R

Column: 1471-2199-11-100.nxml--Gene; 1471-2199-11-100.nxml--Gene_1
Caption: = PDGFRA Exon 18 mutated were used to analyze the gene expression of KIT, FLT**3**  Expression analysis of target genesKITCSF1RFLT3PDGFRBAXLMET
Genes (6): KIT, PDGFRB, MET, FLT3, AXL, CSF1R
